Gene lists read by software from the paper's tables and supplementary files (Rummagene). Names were converted to human gene symbols, whatever the organism studied; row order is not kept.

Genes (11): RXRG, ZNF483, SATB2, MRTFB, KISS1, LIN28B, KDM4A, TRPC6, MKRN3, DLK1, KCTD13
Column: fendo-15-1413528.nxml-Table_1-Reported_gene

Paper: PMC11246873
